Paper: PMC2794921
Source: Rummagene, which extracts columns of genes from supplementary tables. Genes are given as human symbols even where the study used another organism, and not in the table's order.

Column: v1.xml-Table_1-closest_gene
Genes (15): ANKS1B ASIC2 BMAL1 BMP7 CADPS CFAP61 IGFBP3 IQSEC1 LRFN5 NOL4 PRDM2 RORA SLC37A1 SVIL UBE3C

Column: v1.xml-Table_2-closest_gene
Genes (19): ASIC2 BMAL1 BMP7 CADPS CFAP61 GOLGB1 HCLS1 IQSEC1 LARGE1 LHFPL3 MGST2 NOL4 PRDM2 RORA SLC37A1 TLE4 UBE3C USPL1 YTHDC2
